Paper: PMC8470942
Source: Rummagene, which extracts columns of genes from supplementary tables. Genes are given as human symbols even where the study used another organism, and not in the table's order.

Column: life-11-00951.nxml--Substrate_Proteins
Caption: light on the current understanding of the viral proteins that are methylated by PRMT6 (**Table 1**)  Non-histone substrate proteins of PRMT6 and the functional outcomes of their methylation by PRMT6HMGA1aDNA Polymerase βP16P21CRTC2ERαARGPS2TOP3BSIRT7FOXO3PTENHTTCRAFBAG5RCC1HIV1-TATHIV1-REVHIV1-Nucleocapsid protein (NC)pUL69 of human cytomegalovirus
Genes (12): AR, BAG5, CDKN2A, CRTC2, FOXO3, GPS2, HTT, PTEN, RAF1, RCC1, SIRT7, TOP3B
